Paper: PMC8001828
Source: Rummagene, which extracts columns of genes from supplementary tables. Genes are given as human symbols even where the study used another organism, and not in the table's order.

Column: cells-10-00646.nxml--Gene_Name
Caption: candidates, eleven proteins were found to appear in three biological replicates of Ku70 vWA-BioID2 (**Table 3**)  List of Ku70 vWA-specific candidate protein interactors that appeared in three biological replicates of Ku70 vWA-BioID2. Final Ku70 vWA candidates are shared with full-length Ku70 results and absent from the Ku70 ∆vWA protein candidates list. Final candidates were filtered using the negative control cell lines, HEK293 and NLS-BioID2YLPM1WACFAM192ANFATC2IPZNF830ALKBH5API5SPDL1RFX5RNF113ASHOX2
Genes (11): ALKBH5, API5, NFATC2IP, PSME3IP1, RFX5, RNF113A, SHOX2, SPDL1, WAC, YLPM1, ZNF830
